Paper: PMC2826169
Source: Rummagene, which extracts columns of genes from supplementary tables. Genes are given as human symbols even where the study used another organism, and not in the table's order.

Column: v1.xml-Table_1-Protein; v1.xml-Table_2-Protein
Genes (5): KCND1 DPP10 KCND2 KCND3 DPP6
